Gene lists read by software from the paper's tables and supplementary files (Rummagene). Names were converted to human gene symbols, whatever the organism studied; row order is not kept.

Genes (1447): RPL12, CENPK, ANKRD36C, WIPF1, OSTF1, FABP5, SELENOP, SCN9A, PA2G4, ATP10A, CCL22, PRIM1, H1-2, GAPDH, LSM4, ITGB3BP, ESD, UBE2S, IFI6, NABP1, HNRNPF, BUB3, ALOX5AP, CD37, POLR1F, AIF1, MPHOSPH9, CKS1B, TPR, GYPC, EIF3F, ARID1B, AZU1, H3-3B, AHCY, LIG1, PHACTR1, PTGER4, CCDC88A, FKBP5, SLBP, CD96, RAB5C, KNL1, MGST1, BRCA2, SPINK2, CCDC34, DBNL, NUCKS1, RTN3, NKTR, TAF1D, ATP5F1B, RPL27, SOX4, AFF3, IDH1, URI1, UBB, CHCHD2, VPS41, HSP90AA1, RPN2, ITGAX, ANTXR2, SPART, RNASE6, ASGR2, BTLA, RALBP1, CXCL16, GSTK1, BLVRB, IFI44, BZW2, SLC25A3, HMGN5, NPM1, RSAD2, HLA-DPA1, CLTB, CYTIP, PPP1R2, GPAT3, DYNC2I2, LDHA, SNX18, TTC3, RPL22, SPTBN1, ABHD6, IFITM3, NPR3, DHFR, NFIX, NUB1, HSP90AB1, KCTD12, P2RY6, CCNG2, RPLP2, PAICS, TCP1, LARP1, DTL, RPS4X, TUBB, CDC50A, CDK6, OGFRL1, ADGRG1, TLR10, GNA15, LMAN1, VSIR, BID, WEE1, MT-ND2, VAMP8, EBP, FGD2, AK2, XBP1, CCNL1, GNL3, ARHGAP22, EVL, FOXN2, PRDX2, SRSF2, ITM2A, SNX3, TMEM160, ACAA1, CSTB, ZC3H8, TSC22D3, RGS18, RASSF2, SRSF1, POLR2I, SEC61B, MRPL12, NUCB2, ALDH2, CYBB, LYSMD2, ZNF385A, SH3KBP1, SNAP23, EIF1, NUDC, SERPINB6, MYCBP2, CCT5, EVI2A, RBBP7, FMNL3, LRRC75A, PRSS57, MYCL, LSP1, JARID2, EIF1B, GHRL, TYROBP, HLA-F, UBE2E2, TCTN3, PRKDC, H2AZ1, SLC7A11, PAFAH1B3, ST8SIA4, CEP57, RSL1D1, FOS, INKA1, FGD4, CTSZ, S100B, PCBP2, HPS5, CIDEB, BATF3, CD207, PLAUR, KLF6, CALM2, DST, EEF2, DAZAP2, NCF2, GTF2I, CCT4, ARPC2, KDM2B, TRIM22, THEMIS2, GALNT2, NRBF2, HOXA10, DNAJC9, RPL31, UNC119, C9orf72, RPL10A, NACA, IL7R, EGFL7, NUCLEOLIN, POLD2, CD53, UXS1, ACAA2, TAP2, CD84, NFAT5, CRIP3, WAS, SIGLEC10, SMYD3, PEA15, SLC38A2, SH3BGRL3, CST3, RGS1, BLOC1S6, LUC7L3, H2AX, PDE4DIP, RPL7A, ATAD2, NCF1, IL6R, RHOG, IQGAP2, RASSF4, KMT2A, SPIN4, ATOX1, APLP2, FTH1, TMA7, UQCC2, EIF4A1, CD200R1, IFT25, TPGS2, NDUFS5, PARP9, CD59, CDCA5, PTBP1, RPS28, PDIA6, IGSF6, NPW, CYBA, PTAFR, UNG, APOBEC3G, C3orf80, CTSD, CCDC146, STAT1, MAP7, H4C3, LY86, SRSF3, LDHB, PDCD4, HELLS, MT-ND3, HSPA9, EPS8, ZBTB44, SLFN12, FNDC3B, LGALS2, NDUFB9, UBE2L6, PIK3R1, GGH, CD52, MARCKS, RPL13A, CARHSP1, CAP1, H1-5, TNFAIP2, IDO1, MSH6, CENPH, LMO2, POU2F2, RNPS1, FOSB, PRKCA, GPATCH4, PDLIM2, NDUFS3, MBOAT7, SAT1, DRAM2, TMEM123, SUCNR1, SMC3, PRMT2, PDCD5, SNRPC, ERLIN1, CD58, ZFP36L2, HNRNPH1, G3BP1, SMARCA4, ATP2A3, TKT, ENOSF1, CLSPN, CD36, COX17, UGP2, NOP58, ADH5, FTL, UQCRC1, PSMG1, IGLL1, PXMP2, ADAM8, TUBA1B, BCL11A, MAZ, GAB3, FBXO6, MCM2, SSR1, TOPBP1, UXT, COTL1, IL18, CSF2RA, CAMLG, TMPO, NFKB1, CREBL2, ACTR3, RPL11, RBMX, AK3, TOP2A, EZR, UTF1, MYO1E, GLG1, S100A4, CASP1, RPL5, TMSB4X, RPS25, PARP14, KLHL23, GPX7, NCOA4, IL10RA, GBP3, PTPN6, STING1, DDX60, SYNCRIP, CCNB1IP1, ZNRF1, RPL36A, IRF4, RPS3A, PYCARD, RUVBL1, RPL13, DENND1B, PHF14, REEP5, NTHL1, XRCC5, AKNA, SMAP2, NUDT1, ITGB1, CLU, PRKACB, CUL1, ZC3H13, GPR82, CBR1, MYC, DAD1, OLA1, UBC, CTSS, TFDP2, CD1D, TFDP1, USP48, NME4, DENND3, IL6ST, UBE2T, ERAP2, GBP4, MIS18A, TUBB4B, PLCG2, RFC4, GPSM3, RIF1, HMGA1, TMEM131, FBL, RPS12, KDM5B, NOTCH2, SLC40A1, MX2, IFT20, IARS1, RPS2, PSMB9, PCLAF, RPL22L1, BANF1, PLXND1, HSPD1, H2AC12, ZWINT, TNFSF10, VIM, YWHAE, CDC42, VOPP1, ATP2C1, RRM1, BAX, BTF3, ACTR2, HLA-B, SMIM24, TALDO1, CDCA4, C12orf75, TAP1, HLA-DOA, RPL18, RAB13, SH2B3, ST3GAL4, FAM117A, ATP5MC1, WARS1, TPP1, JAK2, VPS13C, TNNI2, SERPINB1, HMGB1, PHGDH, DNMT1, FMNL1, FBXO5, MZB1, MND1, NASP, CEP70, DLGAP5, P2RY14, ALCAM, SMIM14, SMPD3, SCCPDH, JUNB, EIF1AX, MOB1B, DUSP1, FBP1, METRNL, SUGP2, HSPB1, ANXA5, NOP56, SMARCB1, PIEZO1, RAB9A, MLC1, LPGAT1, CPVL, CCDC6, CCSER1, RNASEK, ABI3, CHMP5, BCL2A1, NONO, RAB37, PPA1, PIM1, ZMIZ2, HOXA9, EIF3D, ENTPD1, CACYBP, MARCHF1, CBX3, RNASET2, RPS3, CDCA7L, SLC25A6, CHD4, ACER3, CALM1, SNX20, HMGN2, PRCP, PTPRJ, EDEM1, MCM7, CORO1A, FSCN1, SERPINA1, USP18, GCSAML, NAGA, CTSW, ZYX, MYL12A, JMJD1C, QPRT, CCNG1, SUZ12, NCEH1, RNASEH2B, PLPPR3, RFC2, LAMTOR2, CPNE3, MYL6, CENPU, EBPL, SYNGR2, TESPA1, CSTA, YWHAQ, IFI35, IGFBP2, PLXNC1, RPL35A, ZNF706, RPA3, RPS15A, YPEL5, RAP1A, E2F3, CKAP2, GLIPR1, TNFAIP3, PFN1, CTSG, PPIA, NDUFA11, CBL, KIF20B, ANKRD44, DDX60L, MAT2A, ARHGAP30, ICAM2, LPXN, RPS21, ZNF326, HSPE1, NHP2, TMEM154, S100A11, HTR7, SRGN, SNCA, PLD4, SLC75A1, RPL23A, PPP1CC, ADAP2, HDGF, PARP1, RPS18, DAB2, LGALS9, RPS7, RPL26, DOK2, ARLN, GMDS, SERBP1, LAMTOR1, GTF2A2, EEF1A1, PYGL, STMN1, IL4I1, LAMP1, NAGK, N4BP1, CDH1, SUB1, CDC42SE1, PGLS, JUN, SH3BP5, TMEM205, CNTRL, LGALS3, RPS23, FXYD5, DDX39A, GADD45GIP1, LYZ, NSD2, DNAJC1, SLC8A1, SRGAP2, RPS27A, MCM6, MALT1, RFLNB, RRM2, RPLP0, FCER1G, TGOLN2, UNC93B1, BAZ1A, PDLIM1, HMGB3, CALR, AKR1C3, ZNF22, RPS8, CCND2, GTF2B, NFATC3, PLIN3, MYBL2, CXXC5, RACK1, MCTP2, FAM111A, RPS19, KIF15, MMS22L, RPL36AL, TBCA, RNASE3, BCL2, DERL3, CXCR4, UVRAG, RAB11FIP1, GGCT, ERG, RPS24, HAVCR2, MPO, AKIRIN2, ANP32B, ATP2B1, SNRPB, ZEB2, EIF3A, DOCK10, KIAA0930, RPS14, RUNX3, ATF5, RPSA, AKR1A1, CTSH, ILF3, CMTM6, CSK, NREP, TAGAP, MFGE8, CYTH1, NCAPG, FCGRT, CANX, AKR1B1, AGTRAP, PTP4A2, FXR1, TPMT, ATG3, MS4A7, ANGPT1, NFKBIA, NFKB2, RPL15, NLRP3, DTYMK, NME1, TMSB10, SET, EHBP1L1, HHEX, RPS13, LSM2, NDUFB11, CDT1, FCGR2A, ATP6V1H, TMED9, LBR, PTGES3, PTMA, CCDC50, RPL9, SLFN5, VRK1, MYL6B, CUTA, SMIM3, MEIS1, HPRT1, STX7, PCNA, SNRPF, S100A1, RGS10, CYRIB, MATK, CD72, CAT, BST2, ASB2, HAT1, SNRPD2, SPINT2, ZBTB16, STK38L, GSN, EBNA1BP2, ATP8B4, HLA-DRA, HNRNPR, LST1, TIPE2, HMOX1, EIF2S3, SQSTM1, PKN2, NME3, SLC25A5, IFIT1, HLA-DQB1, DBI, RNASE2, RPL18A, RGS2, CTSB, SNN, GNB2, ASPH, GRN, IRF2BP2, GAPT, SLC25A36, EIF3B, PRKAR1A, FADS1, RPS10, GNAI2, RETN, MYL12B, RNF220, CCNA2, LMO4, N4BP2L1, MS4A6A, NDUFS6, DKC1, PGD, LACTB, UBE2C, IL16, ATP5MC3, BIRC3, METAP2, CENPM, MSH2, JAML, USP1, CD4, C1orf162, DDX3Y, FKBP4, CTNNAL1, SLC38A1, NKX2-3, ZNF106, SYTL1, CDC42EP3, SSRP1, CCT2, RPL29, FAM162A, SLC2A5, ZFP36, RPL3, LRPPRC, APOBR, ESCO2, SNRPE, CLEC7A, EZH2, CYLD, TCEAL4, PTTG1, AURKB, PROK2, PHB2, RPL4, TLN1, PILRA, GUCY1A1, CFP, SARAF, OAS2, PKIB, DEGS1, RESF1, GM2A, CDKN1A, CFD, OSBPL8, MYOF, RNASEH2C, HNRNPA3, HIRIP3, PLEK, CCT7, TRIM24, PNRC1, ZNF428, CEBPA, HTATSF1, AHR, PFDN5, PRELID1, TXNIP, HSD17B11, GLIPR2, RAN, HMGB2, TASL, ARL6IP5, HOXA5, C12orf57, ITGB2, HLA-DRB5, LCP1, LITAF, PTPN7, PPT1, ACTN1, FILIP1L, ACSL4, VAT1, FUNDC1, CD22, CST7, WDFY2, ID1, RPS20, CDKN3, BEX3, SGO2, MAP3K8, MSI2, MRPS25, ADA2, HLA-A, TUBA1A, HLA-DMA, MPG, FNIP2, PNN, EFHD2, EPSTI1, DENND10, CREG1, ARF6, RBPJ, GRK3, MDK, RBM26, ILF2, IRX3, BRCA1, FUOM, PHF19, OST4, HIF1A, FAM110A, CHMP1B, GCA, SLC31A2, ODC1, CPXM1, LEPROTL1, CCDC14, IER2, CCR6, SRM, APOL3, SELL, PRSS21, DUT, RPL21, BRK1, HSH2D, ID2, TM7SF3, SIRPA, SAMD9, IFI44L, PLCB2, SRPK1, IER5, INPP4A, TLR1, STK17B, IMPDH2, SPECC1, DARS1, HOMER3, MYD88, XAF1, LACC1, RBBP4, LYN, RPL10, STK26, ATP5MC2, EEF1B2, IFNGR1, DDX5, ALYREF, PSTPIP2, AHNAK, NUDT5, ORC6, TPM3, RPL37A, CITED4, MCM3, OAS1, KNOP1, SOCS2, IGF2BP2, CX3CR1, ETV3, PDZD8, KLF13, SAP30, EXOSC8, RCC1, GMNN, ANAPC5, BAHCC1, MPP1, RNH1, CKB, BTN2A2, DUSP2, SFXN4, CMPK2, AOAH, ITPR2, WDR43, LTB4R, RANBP1, BSG, GTSE1, NAAA, CLNK, LSM5, STAT2, GSTP1, SHTN1, LAMP2, HACD4, MZT2B, UGCG, RASGEF1B, CD86, HNRNPA1, OAZ1, GTSF1, CDK1, STON2, GALNT3, SEC14L1, RUVBL2, GATA2, ACTB, MXD4, TCF4, PSME2, RAPGEF1, LAPTM5, CD99, GADD45B, IFTAP, COMT, CAPZA2, MACF1, IQGAP1, P2RY13, FAM107B, CYTL1, TOMM20, RAB27B, BANK1, GABARAPL2, NIFK, TIFAB, MAGEF1, SLC66A3, MRPS34, BTG2, ATAD5, IRF1, BASP1, FGL2, SNRPD1, CCDC112, EEF1D, LAP3, HOXA7, NCAPD2, PHACTR2, TMEM106C, SLC44A1, MGAT1, ST13, BACH1, ARL4C, ARF5, ZNF652, RIPOR2, OAS3, EDEM3, CCR1, EVA1B, C1QBP, USF2, MKI67, NMI, HNRNPAB, B2M, CENPW, TCEAL9, EHD1, RAB29, HLA-C, SPN, SMCO4, CYSTM1, GLRX, LRRFIP1, RBM17, MCOLN2, EIF3L, HOXB4, ANP32E, SRSF11, PRTN3, CRIP1, DAPP1, UQCRH, NFE2, TNFSF12, ELOVL5, PPP1R15A, IFIT3, ATP5PO, CCNB1, IFNGR2, PARM1, LTB, ISG15, RIGI, HOXA6, RPL38, COXFA4L3, SLC20A1, ENO1, MBNL1, RPL6, GRIP1, CXCL10, CD9, DCTPP1, CCL5, HNRNPU, CMBL, DSE, ICAM1, MARCKSL1, FEN1, IFIH1, RELB, NEDD9, TUT4, EIF3E, H2AZ2, SERF2, AKAP13, AP1S2, SKIL, ACTL6A, TIMM13, CNN2, TPT1, RCN1, GCC2, RBBP8, TNFSF13B, TACC3, ATAD2B, COCH, CD48, YBX1, NFE2L3, AGXT, RPS15, SP110, ASPM, SAMD9L, PRDM2, KDELR1, FANCI, ARPC3, OTULINL, HMMR, RPL27A, DMXL2, SFPQ, SYPL1, RHOQ, PALLD, MYB, RASGRP2, MSRB3, PIP4K2A, ZFP36L1, ACTA2, HOXB3, XRCC2, LYRM1, TMEM14C, MAX, ITSN2, ARPC1B, RPL39, GAMT, RUFY3, YBX3, PABPC4, VASP, CLEC12A, CD74, ERGIC3, DPYSL2, CARD16, FCHSD2, NUSAP1, RPLP1, PTPRC, RPL23, HCLS1, PPM1K, CDC42SE2, DUSP6, GNPTAB, RPS17, CENPE, GLUL, TPX2, HERC5, KIF11, NDRG2, RUNX1, RPS16, TOMM7, MRPL57, CCR7, HOXB2, PCM1, PRDX6, E2F8, CENPF, COL9A2, SMC1A, HDAC9, KPNA2, PTPRE, SIVA1, CFLAR, CEBPD, LAPTM4B, CA2, EBI3, ADAR, ARMH1, NCOA3, MPEG1, RAB8B, PTMS, SPCS1, CYC1, PRDX1, RPL35, LSM7, ZDHHC18, PLSCR1, NAP1L1, ARPC4, EIF5A, C21orf58, ACSM3, HLA-DPB1, REL, SEPTIN6, MCM5, DEK, SLAMF7, GMPS, ARHGAP11A, CDK4, H2AJ, CD68, KPNB1, RB1, CACNA2D3, EIF2AK2, CD82, MT2A, MEF2A, SREK1, CRYBG1, CCNB2, STOML2, ITM2B, TAF10, UHRF1, TGFBR2, PNKD, TUBA1C, SPI1, ZMYND8, RAD21, IFIT2, SPATS2L, RPL8, HERPUD1, RPS27L, S100A10, LBH, CENPX, STOM, KLF4, UCP2, UBE2D1, MX1, EIF4EBP1, SWAP70, PAK1, MRPS26, CLEC11A, TSPOAP1, RHEX, HLA-DQA1, NHERF1, NCOA7, ZNF217, HINT1, IRF7, ITGB7, S100A6, EVI2B, BLM, TSPO, PDLIM5, HACD3, PLEKHO1, CIMAP1B, ECHDC1, MIB1, PON2, P4HB, TRADD, ASF1B, ITGA4, SPPL2A, RPL7, RNF213, PM20D2, NOP53, HLA-DOB, HCK, PRDX3, LCP2, DUSP22, SUSD3, RPS11, CYRIA, CHEK1, FDPS, LY6E, ATP5F1E, METTL26, PRDX4, KCNAB2, TSC22D1, ATP6V0B, MCTP1, SUPT16H, CFL1, SCIMP, SMC2, GADD45A, ARPC5, SAMHD1, STK4, GSE1, WSB1, FKBP3, HNRNPD, RPS5, SLC39A3, NKG7, FNBP1, MCM10, CBX5, CIITA, TAPBP, MCM4, ADAM28, CKS2, TOP2B, ANXA2R, IPO5, HOMER2, PPP1R14B, HLA-DRB1, TK1, GCSH, HLA-DMB, PRAM1, OSTC, AHCYL1, MRC1, SHFL, SLC2A4RG, GRB2, TYMS, RPL28, TYMP, RPL14, IFITM1, CPAP, CD40, ARL6IP1, ANKRD28, CAMK1, TRIM28, RPL32, RPS6, EIF3H, NAMPT, MTMR14, ANXA1, SRSF6, DHRS9, CDCA7, BIRC5, SMC4, CD164, NFKBIZ, LAMTOR4, BRD7, EMID1, CPA3, BTG1, MRPL37, STXBP5, FARSA, LYL1, FYB1, SEMA4A, ACYP1, SORL1, FGR, LAIR1, NCKAP1L, NUF2, TUFM, IL13RA1, CDKN1C, CMSS1, RPL24, HIP1, PSMB8, HDAC2, ATP6V0E1, RASSF5, DDX3X, SNX5, KRT18, PHLDB3, DRAP1, MACROH2A1, HSPA8, MAD2L1, IFITM2, PIM3, PTPN1, MCL1, HNRNPC, GDF11, HLA-E, ATP5F1D, GINS2, PREX1, EID1, CD83, TRIM38, SRSF10
Column: 41467_2023_36969_MOESM9_ESM.xlsx-10-gene
Caption: treatment (n = 4 AML, 3–7 mice per condition, n = 96,931 cells) (Fig. **5**)  Supplementary Data 5

Genes (1248): CCR1, PTPN1, DYNLL1, CEP57, LMNB1, ATP5F1E, PPP1R2, B2M, GUK1, C11orf58, MYO9A, GSN, PPIB, TMSB10, RPS19, TUBA1C, SRPK1, RGS2, ORMDL1, PIK3CD, MAP1LC3B, IDS, CCT2, ERCC1, ZWINT, CREG1, HLA-DPA1, TESC, RBPJ, FBL, ARID4B, GLIPR1, SYTL1, LILRB4, HMGN3, SMC4, AKAP13, CENPM, NFKBIZ, MTHFD1, PSIP1, FEZ2, ZNF791, SPN, CD52, TNNI2, HCST, CDK6, CBX5, ARL4C, WDR49, CDK4, LITAF, PTTG1, YBX1, H2AX, PSMD7, NOPCHAP1, TBCC, SFT2D1, ZDHHC14, MOB1A, ADA2, USP48, QKI, RUNX1, SAP18, PRTN3, TUFM, DST, SAMHD1, IFI35, RBX1, MTDH, C3orf80, TYROBP, RABGAP1L, HLA-DRB1, PABPC1, MPO, SH3KBP1, DBNL, TPI1, TUBB4B, CD37, CENPU, NME3, PCLAF, HSH2D, RPL5, CALR, PIP4K2A, ID1, ARHGAP30, GNAQ, CCNL1, SCPEP1, SHTN1, EIF5B, PAFAH1B3, IMPDH2, HSP90AA1, PAXX, FGD2, POU2F2, GRSF1, SLC7A6, MACF1, HNRNPA1, INPP4A, FSCN1, EIF3E, ERG, CMBL, LDHA, DTYMK, ATAD5, DHRS7, SYNCRIP, TGFBI, OPTN, CCDC50, RPS14, GRN, BRK1, DDIT4, SEPTIN1, SMDT1, MT-ND1, PDIA4, LBH, BIRC5, LTB, RPS24, MEIS1, DNASE1L3, MCM5, RPS6KA3, VDAC1, CCT5, RNASE3, MSH2, SMC1A, PSTPIP2, CTSZ, LRPPRC, CORO1C, LST1, IGF2BP2, HPF1, SLC39A6, LPGAT1, USF2, RAB27B, TMEM106C, HSP90AB1, E2F8, DNAJA1, FLNB, RPS18, ATOSA, NAGK, ECHS1, COX14, TENT5C, MATK, SERPINB8, EIF3A, HACD1, SON, FTL, HLA-DMA, RPS7, OAS1, AFF3, ARPC5, CFD, GLRX, GATAD1, GUSB, CCNG1, YPEL1, GTSE1, RHEX, RPL14, FANCI, FHL1, ORAI1, ARHGAP22, MYL12A, MILR1, RIPOR1, CLEC4C, SGO2, TAPBP, TASL, SNRPB, HIPK2, SNX3, LRMDA, DOCK10, SCARB2, FCER1G, TCF25, RUFY3, CDK2AP2, ADD1, CAPG, STMN1, PKM, CTSB, UBC, GSE1, C12orf57, HOXA6, IQSEC1, VIM, KIT, SLC25A36, MAP1A, NUF2, PABPC4, H4C3, BAHCC1, CTSW, RASD1, PYGL, AKNA, NUCKS1, NFIX, XRCC2, TM7SF3, HMGA1, NOP56, PPM1J, C15orf61, HMGB3, HLA-A, CCND3, UNC93B1, SMC3, RPL8, UNC119, ICAM3, SELENOT, CDKN1C, PRDX4, BRI3, MYB, TMEM243, MRPL36, PRDX1, CARD11, GPR183, NFE2, CYB561A3, TMED2, ARHGAP11A, MT-ATP6, PLAUR, LARP1, DAB2, LY6E, RPL12, HLA-DRB5, ACTN1, SERP1, FABP5, ATP6V0E1, RPL36AL, CDCA5, RPL32, RPS17, HSPD1, SRM, STAMBPL1, GADD45A, ABHD15, IKZF1, KIF15, CALM3, KLHL23, MCOLN2, MAPKAPK2, RECQL5, CEBPB, CALCOCO2, UQCRH, MT-ATP8, SPIB, SELENOP, FCER1A, ATP8B4, TNFAIP8, IL16, HLA-B, PIM1, SLC40A1, HVCN1, MAD2L1, ATM, KNL1, RPS6KA1, ZBTB18, H2AC11, HOMER3, IQGAP1, A1BG, ZFAT, TTC7A, GCSAML, OPN3, PSMB9, CLCN5, PSAP, SSBP3, KDM5B, CD82, ANP32E, SYS1, MYL12B, MDFIC, CD47, SF3B5, PCNA, TBCB, CDKN2D, DEK, ITM2C, MS4A6A, TRABD, MGST1, RPS15, STX7, SKAP2, RPS27L, PDLIM1, MRPL12, ERAP2, SOCS2, ANTXR2, POLD3, LPXN, TAGLN2, PIK3AP1, SPTBN1, GSTO1, CSF2RB, EIF4E3, TUT4, YWHAE, NSD2, FARSA, SLC25A3, SMIM5, BANF1, BLNK, ZNRF2, LIMS1, BET1, RCN1, CD96, RRBP1, HMGN2, EMP3, RNF213, MCRIP2, SYNGR2, HTATSF1, ADA, RPLP0, RSL1D1, LYN, BTF3, STOM, ARMH1, TEC, IL1B, MRPS26, TFDP1, CAT, CD59, GGCT, DHTKD1, KDELR2, ARL6IP4, WDR83OS, RPS26, SNX6, SSRP1, SFT2D2, RALB, HNRNPH1, PDZD8, H3-3B, SHOC2, MCL1, LBR, ANP32B, GAPT, HINT1, IRF2BPL, ACTN4, PLD4, FERMT3, TRAPPC1, PHIP, CCND2, GGA2, CD164, C21orf58, PHGDH, TTC39A, RAB11FIP1, TLR10, DPYSL2, PTPN12, ITGAL, LYZ, CLEC11A, KPNB1, FEN1, ARFGAP3, DDAH2, SERPINB1, CD36, KRT10, NUDT17, LIG1, RPL7, GOLGA8N, VPS36, PPA1, ESCO2, MEF2C, HDAC9, CCL23, FANCL, RPL27A, DDX5, GMNN, TRIM8, FTH1, PPP1R14B, PLEKHO1, SRP19, DBI, MAP3K2, SNRPD1, FMNL3, MTPN, ANAPC16, RPS20, OFD1, CGAS, ERLN, ANXA2, DHFR, TOP1, OSTF1, MACROH2A1, TMEM38B, KDM5A, ARF5, GTSF1, KIF11, NPC2, TIMCC, MANF, CAP1, SMC6, HOXB3, RPL26, ATG101, PLPPR3, LGALS3BP, TPX2, NAPA, DDX24, EIF1, DUT, CCNG2, CITED4, CYTH4, SELENOS, DDX39A, ANGPT1, ALDH2, PAIP1, UNG, CCDC34, RPS21, TEX30, SYNGR1, PNRC1, MX1, ZFP36L2, QPRT, MARCHF2, MPEG1, IDH3A, CALM1, RAB37, CRIP1, HSP90B1, COPZ1, OTULINL, LILRA4, DOK3, PAICS, PAG1, MT-CO2, SLC15A4, MOB1B, HLA-DRA, IFIT2, NPM1, RASSF2, RGS1, MYD88, S100A10, SERPINB6, COMMD6, CCNB1, ITGA5, POLR2I, NFKB1, SMC2, SULF2, RAD21, MSH6, CD72, PSMG1, PLAGL1, REX1BD, YWHAQ, RDX, UTY, FCHSD2, SIVA1, KLF13, RIPOR2, DMXL1, LSM2, MND1, TMEM50A, CCNA2, BCL7A, NUP42, SSR3, BEX3, EGFL7, CTSH, ARLN, MAP7, UCP2, SYNRG, MSL3, REV3L, TACC3, SORL1, TAF10, SRSF3, NFIC, TACC1, BTG2, DAAM1, LMO2, CCL5, CCR2, RNASE6, S100A11, RRM2, NPR3, DCK, MZB1, NPC1, NDUFB4, NASP, TAF1D, LGALS2, CPNE3, CNDP2, SMARCA4, COBLL1, MZT2A, CNPY3, IGLL1, AGTRAP, PREX1, SELL, SATB1, EMID1, EIF1AY, SPIN4, ERN1, CDCA7, CAVIN2, OXR1, CST3, IGFBP7, STK17B, EIF4G2, SSR4, RIOX2, DNPH1, ARHGAP27, PM20D2, IFNGR1, MT-ND4L, ZBTB33, GPATCH4, CBX6, ALYREF, ZNF445, CTSA, CYTIP, CYRIB, CD180, NUSAP1, REEP5, HNRNPR, PRMT7, CSF3R, MCM3, SAT1, SLC44A1, PTMA, MT2A, YWHAZ, EIF5A, SMARCC1, MPST, RFC2, GPSM3, NKTR, RPL36, VOPP1, ITM2A, AGXT, RNASEH2C, SLCO3A1, AZU1, STAT5A, MEF2D, CUTA, SFXN4, SYK, HMGB1, JAK1, TRAF4, KLF6, AKAP9, S100Z, PPP2R5C, CLNS1A, ZNRF1, ERP29, EEF2, BCL2, CALM2, HYOU1, CEBPA, TUBA1B, ECHDC1, DNMT1, SUPT16H, CYFIP2, ARID1B, MZT2B, TOMM7, STON2, TLR7, LSP1, MT-ND5, MIS18A, ANXA1, LCP1, PARP1, CDT1, TGFBR2, PTPRE, LRRC75A, JUN, RUBCNL, TCEAL4, RTN3, COX17, EVA1B, FAM111A, TMSB4X, RBMX, CHD9, SELENOF, MARCHF6, LAIR1, RPL36A, FAABTP, MAP2K6, CD63, DTL, DYNC2I2, NOP10, JAML, NBPF20, CDH23, SET, RPL18A, STXBP5, PPP1CC, MARCHF1, CLN8, FXYD5, TRIM24, DNAJB9, AMD1, IRF8, VAMP8, ST6GALNAC4, PLEK, HERPUD1, RNASE2, BANK1, CTSC, ASPM, EZH2, HNRNPAB, BRIP1, TMPO, PARK7, KIF5B, SERPINF1, SELPLG, MT-ND2, SETX, SLC25A37, PRSS57, TM9SF2, PGGT1B, TFDP2, PTPRC, ENOSF1, IL2RG, BCL11A, PRSS21, CDC40, TMEM59, ENPP2, NCAPG, RYK, PRKDC, VPS13C, HLA-C, COTL1, FAM107B, MGAT4A, HPRT1, PIK3CB, OGT, DAPP1, PPIF, DNAJC4, TRIM28, FADS1, ZDHHC17, EIF4A1, H2AZ1, CASP2, MFGE8, SULT1A1, SARAF, SERINC1, SPI1, ARHGAP25, ZBTB16, AAK1, TPM2, GNAS, GRB2, CD74, MARCHF9, CD33, EBPL, HCK, MCTP2, MCM4, MIDEAS, CD4, ARPC4, PPP1R15A, SPCS1, LSM7, UBE2E2, SEL1L3, FBP1, CPXM1, RPS4X, NUDT22, CTSG, CKLF, ID2, RPS6KA4, MYCBP2, CPAP, MYL6, RALBP1, POLR1F, RPSA, IFNAR1, FNDC3B, HMGN5, ANKRD12, L3MBTL3, DENND10, NAA38, SUCNR1, COQ8A, PARP10, G3BP1, MNAT1, MYBL2, GABARAPL2, SUMO3, PIEZO1, FAH, GALNT1, GAPDH, CMKLR1, NCOA3, TSPYL2, ITGB3BP, SNRPE, MAT2A, RANBP1, PTPN2, GZMB, BLM, LGALS1, WDR43, H2AZ2, CCDC69, AK2, IPO7, RPS2, TESPA1, ITGA4, JCHAIN, RFLNB, TCF4, RPL29, SDF2L1, IQGAP2, ATP8A1, BST2, NCF1, OSTC, SLC75A1, RAN, ILF3, PDIA3, SUB1, LYSMD2, ARHGAP9, BRCA1, SNX18, TENT5A, INKA1, ARPC1B, PACSIN1, LZTFL1, LPCAT2, TMED9, SSR2, TUBB, RFC4, PLP2, DKC1, CRYBG3, PRELID1, PRRG4, S100A4, LDHB, CPA3, RASSF5, HLA-DMB, SELENOK, ECI2, LAMP5, C12orf75, JAK2, GAS6, UBE2T, HLA-E, DNAJC7, METTL26, DMXL2, CYTL1, LAP3, H2AC12, NUCLEOLIN, TTF2, HIGD1A, EIF4EBP1, SEC61G, UVRAG, SLC1A5, RPA3, HOXA5, PTPN7, STING1, CD84, IGFBP2, IL3RA, CENPE, RPL31, SH2D3C, TKT, MKI67, ALOX5AP, PPM1K, ADGRG5, ORC6, DUSP1, GGNBP2, P2RY14, UGP2, MRPS6, NME1, IRF7, CTNNAL1, MAZ, RPL9, CLU, CBX3, NDUFA3, N4BP2, GPATCH11, RABAC1, TRAM1, SEC62, FRMD4B, WDR76, CIAO2B, MT-CYB, PLAC8, RNASET2, RNF11, ETS2, IPO5, MSI2, TATDN3, HMGB2, ENO1, WDFY4, MT-ND3, TNFAIP3, TOPBP1, RPLP1, PDCD4, SP110, NAP1L1, PLAAT3, IRX3, MPP1, PCMTD1, CFP, AP1S2, EIF3B, CCDC32, TSPOAP1, TLN1, MYDGF, CIB2, SMIM24, CENPF, NIT2, RSRP1, MCM10, P2RY8, MCM6, CDYL, SLC39A8, EID1, PRIM1, HLA-DQA1, LTC4S, ANKRD44, KCTD5, HLA-DQB1, MMS22L, TRAF3IP3, HSBP1, GLUL, ATAD2, CCDC107, CHMP5, SLC38A2, RAC2, TALDO1, GSPT1, PRMT9, TSPAN13, DUSP6, PSMB8, SEC11C, CKS1B, FKBP4, EEF1B2, MBP, DCAF7, RPS6, BZW2, GMDS, NIN, KYNU, NET1, TSPO, SPINK2, PNISR, MBOAT7, SLC9A7, LDLRAD4, SH2B3, GADD45B, MGST2, ASF1B, HMMR, TOP2A, SNX20, DCTPP1, GRAMD1B, ZFP36, HS3ST3B1, CHEK1, NONO, CFL1, H1-5, USP1, ZNF706, CD69, UGCG, AIF1, MCM2, TNFRSF21, MSN, SCAMP5, RAB29, HELLS, FOS, LIMD1, NCOA4, JUNB, PROK2, CD68, MIF, TRADD, EMC7, CD2AP, FLNA, OST4, VEGFB, HNRNPF, MIA3, RNF24, AKIRIN2, TSLIG1, CSTA, UQCC2, ATP6V0B, NADK, RUNX2, CENPW, RPS10, PRKCB, MYC, H1-10, ITGB2, HSPA1A, ANKRD11, CD81, FKBP2, SPCS3, CENPK, LAT2, ARPC3, CYSLTR1, PA2G4, NAP1L4, STAT2, CAST, SRP14, WEE1, EVI2B, NIBAN3, IFI16, SLC39A3, LYL1, CCNB2, RIF1, MEF2A, IRAK3, LAPTM4B, ARPC2, SPCS2, UBE2C, HLA-F, RAB31, GINS2, TPP1, MIF4GD, SRSF2, KRT18, AURKB, RPS3, CUL4B, SMS, NACA, CIITA, OAZ1, ATP13A2, SCN9A, TMBIM6, CDKN3, HDGF, UBE2D2, CHD4, IFI6, TPGS2, EIF1AX, RPL35, ITCH, MCM7, ARHGAP17, DUSP23, IFNAR2, TMEM109, SERF2, NPW, POMP, ATP5MC2, SMIM14, CUEDC1, MXD4, CLEC2B, TNRC18, TRIM44, ARF1, TRIM22, DDB2, DAD1, DERL3, YWHAH, APBB1IP, SNX5, SLC2A5, HAGH, C1QBP, KMT2A, YPEL5, DEDD2, BMI1, CYBB, CHST12, CYBA, TYMS, CORO1A, ADGRG1, RRAGC, DICER1, CENPH, JMJD1C, CYBRD1, HNRNPD, RPS4Y1, ACTB, HLA-DPB1, CLSPN, GMPS, CCS, IDH2, RAP1GDS1, MLC1, SCCPDH, KRTCAP2, MTF2, RRM1, UBE2J1, MRPL11, B4GALT1, MDK, HSPB1, BRCA2, TMEM258, RPL3, ACSM3, SEC61B, AHNAK, HOXA9, SH3BGRL3, APLP2, GMFG, GYPC, GATA2, ALG2, RAB32, DLGAP5, S100A6, ERLIN1, PLIN2, CXCR4, BASP1, YBX3, MT-ND4, PRAM1, FYB1, SNRPF, CDK1, TAP1, CCDC186, TUBB6, PTGDS, PHEX, CD53, DSTN, GPR65, DHX15, MT-CO3, ABHD2, TMED10, RETN, RAB13, COX7A2L, DNAJC3, TNFRSF1B, LYST, PTBP1, EPHB1, PEA15, TK1, CLIC3, TIMP1, PTCRA, CTSS, ATP5IF1, IGF2R, N4BP2L2, KIF22, NGLY1
Column: 41467_2023_36969_MOESM9_ESM.xlsx-11-gene
Caption: treatment (n = 4 AML, 3–7 mice per condition, n = 96,931 cells) (Fig. **5**)  Supplementary Data 5

Genes (65): H2AZ1, CLU, ADA, NOP10, TAGLN2, SAT1, HOMER3, DSC2, FOXC1, HMGB2, SCN9A, DUT, AGXT, ALOX5AP, PRTN3, LMO4, CD74, FTO, SOCS2, HLA-DMA, HMGN2, S100A4, CST3, NCF1, KRT18, S100A6, RPS21, CFD, SERF2, FTH1, MEF2C, RPS4Y1, HLA-DRA, TUBA1B, PPA1, CCND2, GMDS, MPO, NPW, BST2, IGFBP2, LY6E, HLA-DRB1, PDIA3, CTSG, ARPC5, LAPTM4B, DEFB1, RPL31, PRDX2, HLA-DQB1, CLEC11A, ACTB, SELENOP, SOX4, HLA-DPA1, TMSB4X, HLA-DRB5, SRP14, B2M, GTF3A, CD99, HLA-DPB1, MYL6, LAPTM5
Column: 41467_2023_36969_MOESM9_ESM.xlsx-12-gene
Caption: treatment (n = 4 AML, 3–7 mice per condition, n = 96,931 cells) (Fig. **5**)  Supplementary Data 5

Genes (69): MT-ND5, LUC7L3, RPS12, PNISR, MT-CO1, RPS19, RPL29, RPL24, RPS9, RPL12, RPS27A, MT-CO3, RPL18A, MT-ND4, RPL19, DNTT, RPS4X, RPL27A, RPL36, MT-ND2, RPS28, RPL37, RPL6, RPL32, RPL10A, RPS21, RPL38, RPS3, RPS15A, RPS6, RPL28, HNRNPH1, RPL39, RPS3A, RPL26, RPS29, NACA, RPS8, EEF1A1, RPS18, ARGLU1, TPT1, RPS13, CD52, MT-ND1, RPS24, RPL13, RPL10, RPLP1, RPL7A, RPL18, ZFP36L2, RPS7, MT-ATP6, MLLT3, RPL11, RPL35A, MACF1, RPS25, RPS2, RPL14, SPN, RPL41, RPL34, MT-CO2, RPL5, RPL9, RPS23, RPL3
Column: 41467_2023_36969_MOESM9_ESM.xlsx-13-gene
Caption: treatment (n = 4 AML, 3–7 mice per condition, n = 96,931 cells) (Fig. **5**)  Supplementary Data 5

Genes (8): FCMR, SLC35G5, CLEC4A, LGALS2, P2RY13, ARL10, CFAP184, HLA-DQA2
Column: 41467_2023_36969_MOESM9_ESM.xlsx-14-gene
Caption: treatment (n = 4 AML, 3–7 mice per condition, n = 96,931 cells) (Fig. **5**)  Supplementary Data 5

Genes (126): GINS2, HNRNPA1, SLC38A1, HMGN2, GMNN, KRT18, PRSS2, SOCS2, SMC1A, SUCNR1, PDLIM1, ERH, TARBP1, CCND2, PKM, IFI44L, GLIPR1, MARCKSL1, NUSAP1, LAPTM4B, FOXC1, CLSPN, DNMT1, STMN1, DUT, MCM4, TNFAIP2, C12orf57, RPS20, TNFRSF4, GAS2, HELLS, RPS26, DNTT, PCNA, CENPH, SAT1, TNFSF10, S100A4, TMSB10, MT-ND3, KLF2, TUBA1B, MT-ND4L, HLA-DQA1, SRSF3, IGLL1, TMSB4X, MCM7, SPINK2, SRP14, SNRPB, TPI1, AVP, BRCA1, HSP90B1, CORO1A, PCLAF, TUBA1A, HLA-C, MT-ND4, IFI6, CDKN2A, EMB, RPL22L1, NASP, FTH1, HMGB1, RANBP1, CD34, MLLT3, TK1, MX1, CD36, LTB, CST3, SNRPD1, CDCA7, MCM3, FAM107B, DHFR, RPS16, CLC, CD99, STAT1, PNRC1, ANGPT2, MT-ND2, MCM5, PPIA, SELENOP, H2AZ1, CTSH, TYMS, CHEK1, CARHSP1, CDT1, MZT2B, VIM, JAML, HLA-A, NFKBIA, IGSF10, HLA-DQB1, ANKRD10, BTG1, FABP5, NABP1, MT-ND5, ISG15, ARL6IP5, GUCY1A1, CD52, VPREB1, PA2G4, JCHAIN, SOX4, DEK, TXNIP, HMGB2, ANKRD28, MCM6, PRDX2, UNG, NUCB2, LST1
Column: 41467_2023_36969_MOESM9_ESM.xlsx-Cluster6__TreatedvsControl-Gene
Caption: treatment (n = 4 AML, 3–7 mice per condition, n = 96,931 cells) (Fig. **5**)  Supplementary Data 5

Genes (148): CD164, TUBA1B, ANP32B, PSIP1, ITM2C, MEF2C, RPS14, LAPTM4B, CTSG, CD99, SOD1, TYMS, MLLT3, SH3BP5, BRCA1, HMGN2, TUBA1A, SPINT2, FAM107B, SRGN, MZB1, LYN, IFI6, MGST1, TMSB4X, HELLS, TFPI, PRTN3, NFKBIA, HLA-E, ADA, EGFL7, POLR1F, DUT, RAB32, HLA-DPB1, LAPTM5, TCF4, LGALS1, LST1, HSP90B1, RPS4Y1, CD34, VAMP8, IKZF1, LTB, MCM3, GUCY1A1, SOCS2, HLA-B, AZU1, RPL4, GYPC, SERPINB1, RPS26, IGLL1, RPL21, MYC, CAT, BCL11A, CCL1, CFD, KCNK17, HLA-DRB1, ITM2A, CD82, ALOX5AP, FTH1, B2M, JCHAIN, BTG1, GADD45A, PLPPR3, RBPMS, AFF1, EIF1B, PCLAF, TSPOAP1, IRX3, LCP1, TNFRSF18, IGFBP2, SAT1, RPL36, S100A11, H1-10, TPM4, CIRBP, HCST, BTG2, CD74, KLF2, STMN1, TNFRSF4, TNFAIP2, CPA3, ALDH2, NPW, ANGPT1, TMSB10, PNRC1, SVIP, SELENOP, APLP2, AK5, GLIPR1, DNTT, KLF6, ANKRD12, MANF, PRSS2, DUSP6, RPL37A, HMGB2, MCM5, DEK, NUDT1, PCNA, TNFSF10, JUN, RNASET2, XAF1, ARGLU1, CLEC11A, MX1, HLA-DQA1, HLA-A, HLA-DRA, CD53, TSC22D1, HOPX, CD36, HMGB1, IDS, RNASE2, PRSS57, LSM4, PTPRC, MCM7, JAML, CLU, CXXC5, H2AZ1, SPINK2, TLE5, NRIP1, TAGLN2, EVL
Column: 41467_2023_36969_MOESM9_ESM.xlsx-Cl5__vsCl6__and_Cl19__res1_2-Gene
Caption: treatment (n = 4 AML, 3–7 mice per condition, n = 96,931 cells) (Fig. **5**)  Supplementary Data 5

Genes (166): HMGB2, PRSS57, PRSS2, S100A6, KIT, H2AZ1, FAM107B, BTG2, MLLT3, TNFSF10, RPS26, TUBA1B, SERPINB1, TK1, CSF3R, PRDX1, FOXC1, JUNB, CCL5, PLPPR3, SAT1, CPVL, NRIP1, OCIAD2, CD74, ZEB2, CD36, PCLAF, S100A1, H1-4, IKZF1, GUCY1A1, TYMS, STMN1, LSM4, HSP90B1, RPS4Y1, RPS14, IRX3, ANGPT1, DUT, CLEC11A, SVIP, ALDH2, TUBB, ID2, CFD, TSPOAP1, S100A11, XAF1, TNFAIP2, TSC22D1, LGALS1, CD53, GLIPR1, MYC, VAMP8, MCM7, HCST, MARCKSL1, PNRC1, KLF3, JUN, AFF1, JAML, CIRBP, PRTN3, GSTP1, TMSB4X, HMGN2, HLA-A, TFPI, NPR3, HMGB1, STAT1, MEF2C, PTPRC, KLF2, MGST1, AK5, DNTT, PSIP1, ANP32B, MANF, ITM2C, CEBPA, HLA-DQB1, HLA-DRA, HLA-DQA1, GAS2, CD164, CAT, HLA-DPB1, CKLF, IGLL1, CTSG, TNFRSF4, TMSB10, APLP2, BRCA1, SORL1, PCNA, IFI6, ARGLU1, MCM3, DUSP6, CPA3, BASP1, NUDT1, RNASE2, TMEM273, CD99, LCP1, CD34, ITM2A, ALDH1A1, ANKRD12, TUBA1A, AZU1, LYN, ANGPT2, PRDX2, TPM4, EIF1B, SPINK2, MZB1, JCHAIN, KRT17, IGFBP2, HLA-DRB1, CXXC5, FTH1, IDS, LTB, SELENOP, ARL6IP5, HLA-E, SOCS2, BCL11A, BTG1, B2M, NFKBIA, SLC38A1, RAB32, MCM5, DEK, MX1, ACTN1, KLF6, TSC22D3, LST1, DHFR, SRGN, HELLS, SH3BP5, SEPTIN6, ALOX5AP, SOD1, HLA-B, ARHGAP25, LAPTM4B, ATP8B4, RBPMS, TNFRSF18, TCF4, EGFL7
Column: 41467_2023_36969_MOESM9_ESM.xlsx-Cl6__vs_Cl5__and_Cl19__res1_2-Gene
Caption: treatment (n = 4 AML, 3–7 mice per condition, n = 96,931 cells) (Fig. **5**)  Supplementary Data 5

Genes (119): SORL1, AZU1, REV3L, SCPEP1, SMIM24, RPS12, CTSD, CMBL, PCLAF, CD36, GTF3A, GNA15, LTB, CTSH, CDKN1A, CTSG, EMB, DUSP6, GLIPR1, DNTT, RPS26, PRDX5, TLE5, MT-ND4L, TMT1A, COTL1, NIN, ZNF541, DLG5, IFITM2, ALDH2, SPINK2, BEX3, PTPRC, IGLL1, CSTA, CD70, HLA-DRB5, PDLIM1, MPO, ZNF385A, CPA3, SOCS2, BASP1, PGF, WFIKKN2, SCN9A, CD44, DYNLT5, TESC, JCHAIN, TNFRSF18, SPARC, ANKRD28, MGST1, MBP, CD7, HLA-DQB1, S100A6, MDM2, CD99, ITM2C, HOPX, PRDX1, CACNB4, CYTL1, CEBPA, SRGN, JAML, MAMDC2, S100A1, CCND2, ATP8B4, CCL1, PRDX2, NPR3, ACTA2, FSCN1, CST3, KIT, TAGLN2, TENT5A, LMO2, SLC44A1, CD38, KRT17, LGALS1, STAR, INPP4B, GALNT2, BMX, LST1, STK17A, CXCR4, FDXR, CSF3R, ARPC2, CLU, GADD45A, NCOA4, HLA-DQA1, TNFRSF4, SMYD3, CEBPB, CD82, CKB, CRYGD, SOX4, LAPTM5, AK5, H4C3, GYPC, B2M, CPVL, ANXA4, CFD, MT-ND3, CTSC, CD53
Column: 41467_2023_36969_MOESM9_ESM.xlsx-Cl19__vs_Cl5__and_Cl6__res1_2-Gene
Caption: treatment (n = 4 AML, 3–7 mice per condition, n = 96,931 cells) (Fig. **5**)  Supplementary Data 5

Paper: PMC9995364 (part 2 of 6)
